Paper: PMC3446456
Gene lists read by software from the paper's tables and supplementary files (Rummagene). Names were converted to human gene symbols, whatever the organism studied; row order is not kept.

Column: ar3805.nxml--Gene
Caption: performed by using a ChIP assay kit (Upstate USA, Inc., Charlottesville, VA, USA) on BMP-**2**  Oligonucleotide primers used for ChIP assayMMP-13MMP-9MMP-14ADAMTS-5COL10A1LRP-5
Genes (6): ADAMTS5, COL10A1, LRP5, MMP13, MMP14, MMP9
